Paper: PMC8813270
Gene lists read by software from the paper's tables and supplementary files (Rummagene). Names were converted to human gene symbols, whatever the organism studied; row order is not kept.

Column: OMCL2022-4906434.nxml--Abbreviations
Caption: is necessary to further develop specific, robust, but low-toxicity mitophagy inducers for clinical benefits. **Table 2**  Summary of abbreviationsIMMOMMATPADPOXPHOSROSTBISODPINK1NRF2KEAP1TOMOMSMFNMiro1VDACLIRLC3NIXBnip3FUNDC1OPA1SerTyrCK2PGAM5ULK1CLPLSThrMdivi-1DCTEIOT3NDP52TAXBP1NIPSNAP1/2PHB2FKBP8
Genes (20): A2ML1, ATP8A2, BNIP3L, CALCOCO2, CD300C, CTSC, FKBP8, FUNDC1, KEAP1, MAP1LC3A, OPA1, PGAM5, PHB2, PINK1, PRPF6, ROS1, SLC25A5, SOD1, ULK1, WDTC1
